Paper: PMC4514711
Gene lists read by software from the paper's tables and supplementary files (Rummagene). Names were converted to human gene symbols, whatever the organism studied; row order is not kept.

Column: pone.0133607.s003.xlsx-Foglio1-Unnamed_1
Caption: and S2 Table. We then asked whether genes that were uniquely regulated in 2D (**S3 Table**)  List of probes modulated uniquely in 2D hmNPCs by HD-CAV-2.In silico comparison of transcriptome data obtained from 2D hmNPCs transduced at an MOI of 1000 with HD-CAV-2 with data obtained from HD-CAV-2 neurospheres.(XLSX)  Click here for additional data file
Genes (468): CAB39L, CRTAP, PHIP, TTC3, FNBP1L, PIK3CA, GTSE1, LIN9, FUCA2, TIMELESS, SLC4A11, DHRS11, QTMAN, DDX17, EML5, CENPF, NEXN, CHST3, EHD4, CMBL, ZBTB35, HCN3, ZNF704, LGMN, RAP1A, LSM4, EHBP1, FDXR, CHCHD10, SLC31A1, CELSR3, KICS2, MAN1A1, MCRIP2, NEMP1, HEXB, GMNN, POLH, DARS2, TAGLN3, ZNF638, TRIP6, AKR1C1, CTSV, PDLIM3, TLE2, MIS18A, SIAE, KIF22, KMT5B, TNFRSF11B, INO80D, UCHL5, PDLIM7, PABIR2, LPAR2, CENPL, ZGRF1, GGH, ALG8, METTL1, ATOSA, SASS6, NPHP1, TAF7L, AKT3, VASH1, CKS1B, BGLAP, ATP8A1, ANXA4, CENPQ, ZSCAN23, ADCY3, RSRP1, NREP, ZNF85, WDR12, CEP112, TYW3, ASCC3, VPS35, SLC9B1, SUV39H1, KATNBL1, ANKH, CERS5, UBXN7, POGK, REEP1, PDZRN3, SGO2, TRPM8, GBE1, CCNE1, MAPK8, PCBD1, MCAM, CNPY3, KIF20B, ERI1, INSR, LCOR, ARHGAP28, IGSF5, SULF2, TAF4B, NUP35, AGTRAP, LUM, ERBB4, CDKN1A, C18orf54, RNASEH2A, CCDC15, SOSTDC1, ZNF697, PKN3, MAP4K5, RSRC1, SPTLC2, ATXN3, NANS, NUP107, CEP72, EEF1AKMT3, UBASH3B, ENPP2, CFAP300, TIA1, KMT2C, FANCD2, EPHA2, SCLT1, DESI1, PNP, CBX5, SNRPA1, ACTN1, GINS1, CNTN2, LUC7L3, NAGA, ZNF236, MDM2, SMYD2, DRAM1, RAD18, SAP30L, CENPO, MCM10, XBP1, CAMK1, GLIPR1, TMEM243, ST8SIA4, EME1, GAMT, ARHGAP11A, SKA1, SP3, TCF4, BCOR, ORC6, SPC25, KDM7A, CDC25A, NIF3L1, NIPBL, TRIM13, ZNF503, HNRNPU, TIMP1, IPO11, DNM3, CHTF18, CPM, DUSP3, VRK1, NCAM1, CEP135, UGGT2, HASPIN, AJUBA, FAM124A, GGCT, RIOX2, PTGFRN, SERPINI1, CNTNAP3B, CHAF1A, H4C11, ZFYVE16, SMC2, ERBB3, PCOLCE2, RBM4B, PRMT3, MCTP1, HSPA4L, SOX11, PBX1, CHEK1, CD58, FXN, PTPRD, PITPNB, SPICE1, HAUS6, PPIF, ZNF254, SMARCC2, NABP1, EFCAB11, YIF1B, EIF1, PDLIM4, PRELID2, EHD3, EPB41L2, E2F7, FANCM, MYOF, CSRNP3, TIAM1, DCPS, PSEN1, PRDM2, STEAP3, ARHGAP42, PLK3, MGST1, CX3CL1, GTF3C3, YBX3, TBC1D7, MTMR3, ATAD5, CAMSAP1, TLR3, WDR72, AMDHD2, SLC25A43, MCM8, BTG1, C1orf56, RAB38, HAS3, LIG1, FAAP24, ELAVL1, DEPDC1B, FBXO22, PSRC1, NDC1, C12orf75, FAM216A, MICAL1, GRIA1, DNAH14, CLIP1, TPM2, MAP4K4, GALM, ZNF69, FAM86B1, ICE2, SMAD4, GRK3, NFIB, RBM47, YPEL1, CABYR, PLXNA2, DUSP16, SUN2, YKT6, TTF2, MYO16, OSMR, CTSC, ANKRD12, SCN2A, CRYAB, SCARA3, NCEH1, TP53I3, NUP37, DSCC1, AFDN, RPL39L, SKA3, ALDH1B1, RNLS, IKBIP, MBOAT2, RPA3, VWA5A, TENT5B, ZNF561, LRP8, ADAT2, TIGAR, RESF1, GPM6A, CDT1, COX11, TBC1D31, STC1, BCL11B, HELLS, SESN2, GSTCD, TRNP1, DICER1, NINJ1, HNRNPM, MAPKAPK3, ZNF107, SDSL, ZNF239, CKS2, MIS18BP1, CACNB3, MRPS25, CPS1, SLIT1, PRC1, L3HYPDH, COQ2, MRPL40, RMI2, ZC2HC1A, FAH, STRBP, OSGIN2, ERF, CENPI, CD46, ESCO2, DIMT1, GET3, TLE3, TLR4, PSMG1, ZWILCH, ZNF829, PRDX6, CDKN1C, ZEB2, ANKRD10, APOBEC3B, VWCE, DUSP14, PFN1, ITGA2, SESN1, CDC25B, COL5A2, RPP40, SEPTIN6, MNS1, ERI2, GPX1, TSGA10, HSPB1, PHLDA3, TSC22D2, PLEKHH2, RHOQ, ELAVL2, GRHL1, PIP4K2A, CLK4, NEIL3, MRE11, PTBP3, LRR1, MGME1, CNTNAP3, TNFRSF10A, SNRPN, MTRF1, ACADL, FAM43A, MB21D2, NEFL, CPVL, MISO1, SRPX, PTGR3, CD44, BCKDHB, TAGLN, HDDC2, RTN4IP1, FIRRM, RNF10, NCAPH, THAP10, PHLDB3, CCDC138, RBM20, GLMP, EIF2AK4, BCL2L12, GLS, RNF144A, CFI, XRCC4, MYO5C, ACTA2, TRIM2, DAZL, VASH2, MASTL, CEP128, SLC35E2B, RPL22L1, FBXL13, ERCC6L, NME1, AMER2, SESTD1, FANCI, CCDC34, LSM11, SLC2A5, EOGT, SPATA18, TPST2, MBTD1, SLC35D1, FKBP4, CERK, AGFG2, NMB, ARID1B, S100A11, ZNF273, DAP3, N4BP2L2, DEPDC4, SPDL1, DNPH1, DBF4B, FAS, TRO, SREK1, RGMB, USP49, CDK2AP2, RPE65, ZNF398, DOCK6, MYBL1, SPSB3, MTHFD1L, DCXR, RNASET2, GPATCH4, RRM2B, AUTS2, CMSS1, RAD51C, ZNF331, RCAN1, ATF6
